Paper: PMC11599368 (part 1 of 4)
Source: Rummagene, which extracts columns of genes from supplementary tables. Genes are given as human symbols even where the study used another organism, and not in the table's order.

Column: 401_2024_2831_MOESM4_ESM.xlsx-2_-_Raw_Scores_Abdelfattah-GTR
Genes (1877): AATF, ABL1, ADNP, ADNP2, AEBP2, AFF1, AFF2, AFF3, AFF4, AHCTF1, AHR, AHRR, AIP, AIRE, AKNA, ALX1, ALX3, ALX4, ANKRD1, ANKRD30A, APBB1, APC, APEX1, AR, ARGFX, ARID1A, ARID1B, ARID2, ARID3A, ARID3B, ARID3C, ARID4A, ARID4B, ARID5A, ARID5B, ARL6IP5, ARNT, ARNT2, ARX, ASCL1, ASCL2, ASCL4, ASCL5, ASH1L, ASXL1, ATF1, ATF2, ATF3, ATF4, ATF5, ATF6, ATF6B, ATF7, ATM, ATMIN, ATOH1, ATOH7, ATOH8, ATRX, BACH1, BACH2, BARD1, BARHL1, BARX1, BARX2, BATF, BATF2, BATF3, BAZ2A, BAZ2B, BBX, BCL11A, BCL11B, BCL3, BCL6, BCL6B, BCLAF1, BDP1, BHLHA15, BHLHE22, BHLHE40, BHLHE41, BIN1, BLZF1, BMAL1, BMAL2, BMI1, BMP4, BMP6, BNC1, BNC2, BPTF, BRCA1, BRCA2, BRD7, BRIP1, BRPF1, BTAF1, BTF3, BTG2, BUB3, CAMTA1, CAMTA2, CAPN15, CARF, CARHSP1, CASZ1, CBFA2T3, CBFB, CBX6, CBX7, CBX8, CC2D1A, CCDC88A, CCND1, CD7, CDC5L, CDCA7L, CDIP1, CDX1, CEBPA, CEBPB, CEBPD, CEBPE, CEBPG, CEBPZ, CENPA, CENPS, CENPT, CENPX, CHD1, CHD4, CHD7, CHD8, CIC, CIITA, CITED2, CIZ1, CLOCK, CNBP, CNOT3, CNOT7, CNOT8, COPS5, CPEB1, CPHXL, CRABP2, CREB1, CREB3, CREB3L1, CREB3L2, CREB3L3, CREB3L4, CREB5, CREBBP, CREBL2, CREBRF, CREBZF, CREG1, CREM, CRTC1, CRX, CRY1, CSDC2, CSDE1, CSF1, CSF2, CSRNP1, CSRNP2, CSRNP3, CTBP1, CTCF, CTCFL, CTF1, CTNNB1, CTNNBIP1, CTR9, CUX1, CUX2, DAB2, DACH1, DACH2, DAXX, DBP, DBX2, DDB1, DDB2, DDIT3, DDX5, DDX54, DEAF1, DEDD, DEK, DENND4A, DLX1, DLX2, DLX3, DLX4, DLX5, DLX6, DMAP1, DMBX1, DMP1, DMRT1, DMRT2, DMRTA1, DMRTA2, DMTF1, DNAJC1, DNAJC2, DNMT1, DNMT3A, DNMT3B, DOT1L, DR1, DRAP1, DRGX, DTX1, E2F1, E2F2, E2F3, E2F4, E2F5, E2F6, E2F7, E2F8, E4F1, EAF1, EAPP, EBF1, EBF2, EBF3, EBF4, ECD, EDN1, EED, EGF, EGR1, EGR2, EGR3, EGR4, EHF, EHMT1, EHMT2, EIF2AK2, ELF1, ELF2, ELF3, ELF4, ELF5, ELK1, ELK3, ELK4, ELL, ELL3, ELP2, ELP3, EMX1, EMX2, EN1, EN2, ENO1, EOMES, EP300, EPAS1, EPC1, EPO, EPOR, ERCC2, ERF, ERG, ESR1, ESR2, ESRRA, ESRRB, ESRRG, ETS1, ETS2, ETV1, ETV2, ETV3, ETV3L, ETV4, ETV5, ETV6, ETV7, EVX2, EWSR1, EYA1, EYA2, EZH1, EZH2, FEV, FEZF1, FEZF2, FHL2, FIZ1, FLI1, FMR1, FOS, FOSB, FOSL1, FOSL2, FOXA1, FOXA2, FOXA3, FOXB1, FOXC1, FOXC2, FOXD1, FOXD2, FOXD3, FOXD4, FOXD4L1, FOXD4L3, FOXD4L4, FOXD4L5, FOXD4L6, FOXE1, FOXE3, FOXF1, FOXF2, FOXG1, FOXH1, FOXI1, FOXI3, FOXJ1, FOXJ2, FOXJ3, FOXK1, FOXK2, FOXL1, FOXL2, FOXM1, FOXN2, FOXN3, FOXN4, FOXO1, FOXO3, FOXO4, FOXO6, FOXP1, FOXP2, FOXP3, FOXP4, FOXQ1, FOXR1, FOXR2, FOXS1, FUBP1, FUBP3, FUS, GABPA, GABPB1, GABPB2, GATA1, GATA2, GATA3, GATA4, GATA6, GATAD1, GATAD2A, GATAD2B, GBX2, GCFC2, GCM1, GCM2, GFI1, GFI1B, GLI1, GLI2, GLI3, GLI4, GLIS1, GLIS2, GLIS3, GLMP, GMEB1, GMEB2, GNRH1, GON4L, GPBP1, GPBP1L1, GRHL1, GRHL2, GRHL3, GRIN1, GSC, GSX1, GSX2, GTF2A1, GTF2A2, GTF2B, GTF2F1, GTF2H1, GTF2I, GTF2IRD1, GTF2IRD2, GTF2IRD2B, GTF3A, GZF1, HAND1, HAND2, HAVCR2, HAX1, HBP1, HCFC1, HCLS1, HDAC1, HDAC10, HDAC11, HDAC2, HDAC3, HDAC4, HDAC5, HDAC7, HDAC9, HDGF, HDX, HES1, HES2, HES4, HES5, HES6, HES7, HESX1, HEXIM1, HEY1, HEY2, HEYL, HGF, HHEX, HIC1, HIC2, HIF1A, HIF3A, HINFP, HIPK2, HIRA, HIVEP1, HIVEP2, HIVEP3, HLF, HLTF, HLX, HMBOX1, HMG20A, HMG20B, HMGA1, HMGA2, HMGB1, HMGB2, HMGB3, HMGN1, HMGN3, HMGXB3, HMGXB4, HMX1, HMX2, HNF1A, HNF4G, HNRNPD, HNRNPK, HNRNPR, HOMEZ, HOPX, HOXA1, HOXA10, HOXA11, HOXA13, HOXA2, HOXA3, HOXA4, HOXA5, HOXA6, HOXA7, HOXA9, HOXB13, HOXB2, HOXB3, HOXB4, HOXB5, HOXB6, HOXB7, HOXB8, HOXB9, HOXC10, HOXC11, HOXC13, HOXC4, HOXC5, HOXC6, HOXC8, HOXC9, HOXD1, HOXD10, HOXD11, HOXD13, HOXD3, HOXD4, HOXD8, HOXD9, HR, HSF1, HSF2, HSF4, HSF5, HSPB1, HTATIP2, ID1, ID2, ID3, ID4, IFI16, IFIH1, IKBKB, IKZF1, IKZF2, IKZF3, IKZF4, IKZF5, IL10, IL17A, IL4, ILF2, ILF3, ILK, ING1, ING2, ING4, INSM1, INSM2, IRF1, IRF2, IRF3, IRF4, IRF5, IRF6, IRF7, IRF8, IRF9, IRX1, IRX2, IRX3, IRX4, IRX5, IRX6, ISL1, ISL2, JARID2, JAZF1, JDP2, JMJD1C, JUN, JUNB, JUND, KAT2B, KAT5, KAT6A, KCNIP3, KDM2A, KDM4B, KDM4C, KDM6B, KEAP1, KHDRBS1, KHSRP, KIAA1549, KLF1, KLF10, KLF11, KLF12, KLF13, KLF14, KLF15, KLF16, KLF17, KLF2, KLF3, KLF4, KLF5, KLF6, KLF7, KLF8, KLF9, KMT2C, KPNA2, KRABD5, L3MBTL1, L3MBTL3, L3MBTL4, LBX1, LBX2, LCOR, LCORL, LDB1, LDB2, LEF1, LHX1, LHX2, LHX3, LHX4, LHX5, LHX6, LHX9, LIMD1, LIN28B, LITAF, LMO2, LMO3, LMO4, LMO7, LMX1B, LRRFIP1, LRRFIP2, LTF, LYAR, LYL1, MAEL, MAF, MAF1, MAFA, MAFB, MAFF, MAFG, MAFK, MAL, MAML1, MAP3K7, MAPK1, MAPK14, MAX, MAZ, MBD1, MBD2, MBD3, MBD4, MBTPS2, MCM2, MCM3, MCM5, MCM6, MDM2, MDM4, MECOM, MECP2, MED1, MED15, MED23, MED6, MED8, MEF2A, MEF2B, MEF2C, MEF2D, MEIS1, MEIS2, MEIS3, MEN1, MEOX1, MEOX2, MESP1, MESP2, MGA, MIDEAS, MIER1, MIER2, MIER3, MIS18BP1, MITF, MIXL1, MKRN2, MKX, MLLT10, MLLT3, MLX, MLXIP, MLXIPL, MMP9, MNT, MNX1, MRTFA, MSC, MSX1, MSX2, MTA1, MTA2, MTA3, MTF1, MTF2, MXD1, MXD3, MXD4, MXI1, MYB, MYBBP1A, MYBL1, MYBL2, MYC, MYCL, MYCN, MYEF2, MYF6, MYNN, MYOCD, MYOD1, MYOG, MYRF, MYRFL, MYSM1, MYT1, MYT1L, MZF1, NAB1, NAB2, NANOG, NANOGP8, NCOA1, NCOA2, NCOA3, NCOA4, NCOA5, NCOA6, NCOR1, NCOR2, NDN, NELFB, NELFCD, NEUROD1, NEUROD2, NEUROD4, NEUROD6, NEUROG1, NEUROG2, NEUROG3, NF1, NFAT5, NFATC1, NFATC2, NFATC2IP, NFATC3, NFATC4, NFE2, NFE2L1, NFE2L2, NFE2L3, NFIA, NFIB, NFIC, NFIL3, NFIX, NFKB1, NFKB2, NFKBIA, NFKBIB, NFKBIZ, NFRKB, NFX1, NFXL1, NFYA, NFYB, NFYC, NHLH1, NHLH2, NKRF, NME2, NONO, NOTCH1, NOTCH2, NOTCH3, NOTCH4, NPAS1, NPAS2, NPAS3, NPAS4, NPM1, NR0B1, NR1D1, NR1D2, NR1H2, NR1H3, NR1H4, NR1I2, NR1I3, NR2C1, NR2C2, NR2E1, NR2E3, NR2F1, NR2F2, NR2F6, NR3C1, NR3C2, NR4A1, NR4A2, NR4A3, NR5A2, NR6A1, NRF1, NRIP1, NRL, NSD2, NUPR1, OLIG1, OLIG2, ONECUT1, ONECUT2, ONECUT3, OSR1, OSR2, OTP, OTX1, OTX2, OVOL1, OVOL3, PA2G4, PARP1, PARP12, PATZ1, PAWR, PAX1, PAX2, PAX3, PAX5, PAX6, PAX7, PAX8, PAX9, PAXBP1, PBRM1, PBX1, PBX2, PBX3, PBX4, PCBD1, PCBP2, PCGF2, PDCD11, PDX1, PEG3, PELP1, PER1, PER2, PGR, PHB1, PHB2, PHF10, PHF12, PHF2, PHF8, PHOX2A, PHOX2B, PHTF1, PIAS1, PIAS2, PIAS3, PIAS4, PIR, PITX1, PITX2, PKNOX1, PKNOX2, PLAG1, PLAGL1, PLAGL2, PLEK, PLSCR1, PML, PMS1, PNN, POLR1A, POLR1H, POU2AF1, POU2F1, POU2F2, POU2F3, POU3F1, POU3F2, POU3F3, POU3F4, POU4F1, POU4F2, POU4F3, POU5F1, POU5F1B, POU5F2, POU6F1, POU6F2, PPARA, PPARD, PPARG, PPARGC1A, PPARGC1B, PRDM1, PRDM10, PRDM11, PRDM12, PRDM13, PRDM15, PRDM16, PRDM2, PRDM4, PRDM5, PRDM6, PRDM8, PREB, PRL, PROX1, PROX2, PRRX1, PRRX2, PTHLH, PTMA, PTTG1, PURA, PURB, PURG, PWP1, PYGO2, RAD51, RAF1, RAG1, RALA, RARA, RARB, RARG, RAX2, RB1, RB1CC1, RBAK, RBBP7, RBCK1, RBL1, RBL2, RBMX, RBPJ, RBPJL, RCOR1, RCOR2, RCOR3, REL, RELA, RELB, REPIN1, RERE, REST, RFX1, RFX2, RFX3, RFX4, RFX5, RFX7, RFX8, RFXANK, RFXAP, RHOXF1, RIGI, RIT1, RLF, RNF14, RNF2, RORA, RORB, RORC, RPS6KA5, RREB1, RUNX1, RUNX1T1, RUNX2, RUNX3, RUVBL1, RUVBL2, RXRA, RXRB, RXRG, SALL1, SALL2, SALL3, SALL4, SAMD11, SATB1, SATB2, SCAND1, SCD5, SCRT1, SCRT2, SCX, SEC14L2, SERTAD1, SETBP1, SETDB1, SETDB2, SF1, SFPQ, SHH, SHOX2, SIM1, SIM2, SIN3A, SIN3B, SIRT1, SIRT2, SIRT3, SIRT5, SIX1, SIX2, SIX3, SIX4, SIX5, SIX6, SKI, SKIL, SLA2, SLC2A4RG, SMAD1, SMAD2, SMAD3, SMAD4, SMAD5, SMAD6, SMAD7, SMAD9, SMARCA1, SMARCA2, SMARCA4, SMARCA5, SMARCAL1, SMARCB1, SMARCC1, SMARCC2, SMARCD1, SMARCE1, SMG6, SMURF1, SMURF2, SMYD1, SNAI1, SNAI2, SNAI3, SNAPC4, SND1, SNIP1, SNW1, SOHLH2, SON, SOX1, SOX10, SOX11, SOX12, SOX13, SOX15, SOX17, SOX18, SOX2, SOX21, SOX3, SOX30, SOX4, SOX5, SOX6, SOX7, SOX8, SOX9, SP1, SP100, SP110, SP140, SP140L, SP2, SP3, SP4, SP5, SP6, SP8, SP9, SPDEF, SPEN, SPI1, SPIB, SRCAP, SREBF1, SREBF2, SRF, SRRT, SRSF1, SRY, SSB, SSRP1, ST18, STAT1, STAT2, STAT3, STAT4, STAT5A, STAT5B, STAT6, SUB1, SUFU, SUGP1, SUPT3H, SUZ12, SYT1, TADA2A, TADA2B, TAF1, TAF12, TAF4, TAF4B, TAF5, TAF9, TAL1, TAL2, TARDBP, TAX1BP1, TAX1BP3, TBC1D22A, TBL1X, TBP, TBPL1, TBR1, TBX1, TBX15, TBX18, TBX19, TBX2, TBX20, TBX21, TBX3, TBX4, TBX5, TBX6, TCF12, TCF15, TCF19, TCF20, TCF23, TCF24, TCF25, TCF3, TCF4, TCF7, TCF7L1, TCF7L2, TCFL5, TEAD1, TEAD2, TEAD3, TEAD4, TEF, TERF1, TERF2, TET2, TFAM, TFAP2A, TFAP2B, TFAP2C, TFAP2E, TFAP4, TFB1M, TFCP2, TFCP2L1, TFDP1, TFDP2, TFE3, TFEB, TFEC, TFPT, TGFB1, TGFB1I1, TGIF1, TGIF2, THAP1, THAP10, THAP11, THAP12, THAP2, THAP3, THAP4, THAP5, THAP6, THAP7, THAP8, THAP9, THRA, THRAP3, THRB, THYN1, TIAL1, TLE2, TLE3, TLE5, TLR4, TLX1, TLX2, TMF1, TNF, TNFAIP3, TOB1, TOP2B, TOX, TOX2, TOX3, TOX4, TP53, TP53BP1, TP63, TP73, TRAF6, TRERF1, TRIB3, TRIM13, TRIM16, TRIM22, TRIM24, TRIM25, TRIM28, TRIM32, TRIP6, TRPS1, TRRAP, TSC22D1, TSC22D2, TSC22D3, TSC22D4, TSG101, TSHZ1, TSHZ2, TSHZ3, TTF1, TTF2, TUB, TULP1, TULP2, TULP3, TULP4, TWIST1, TWIST2, UBE2K, UBP1, UBTF, UHRF1, UNCX, UPF1, UPF2, URI1, USF1, USF2, USF3, UTF1, VAX1, VAX2, VDR, VENTX, VEZF1, VHL, VSX1, VSX2, WDHD1, WDR5, WIZ, WNT1, WNT5A, WT1, WWP1, WWTR1, XBP1, XPA, XPC, XRCC5, XRCC6, YBX1, YBX2, YBX3, YEATS4, YY1, YY2, ZBED1, ZBED2, ZBED3, ZBED4, ZBED5, ZBED6, ZBTB1, ZBTB10, ZBTB11, ZBTB12, ZBTB14, ZBTB16, ZBTB17, ZBTB18, ZBTB2, ZBTB20, ZBTB21, ZBTB22, ZBTB24, ZBTB25, ZBTB26, ZBTB3, ZBTB32, ZBTB33, ZBTB34, ZBTB35, ZBTB37, ZBTB38, ZBTB39, ZBTB4, ZBTB40, ZBTB41, ZBTB42, ZBTB43, ZBTB44, ZBTB45, ZBTB46, ZBTB47, ZBTB48, ZBTB49, ZBTB5, ZBTB6, ZBTB7A, ZBTB7B, ZBTB7C, ZBTB8A, ZBTB8B, ZEB1, ZEB2, ZFAT, ZFHX2, ZFHX3, ZFHX4, ZFP1, ZFP14, ZFP2, ZFP28, ZFP3, ZFP30, ZFP36, ZFP36L1, ZFP36L2, ZFP37, ZFP41, ZFP57, ZFP62, ZFP64, ZFP69, ZFP69B, ZFP82, ZFP90, ZFP91, ZFP92, ZFPM1, ZFPM2, ZFX, ZFY, ZGLP1, ZGPAT, ZHX1, ZHX2, ZHX3, ZIC1, ZIC2, ZIC3, ZIC4, ZIC5, ZIK1, ZIM2, ZKSCAN1, ZKSCAN2, ZKSCAN3, ZKSCAN4, ZKSCAN5, ZKSCAN7, ZKSCAN8, ZMAT1, ZMAT3, ZMIZ1, ZMIZ2, ZMYND11, ZNF10, ZNF100, ZNF101, ZNF107, ZNF112, ZNF114, ZNF117, ZNF12, ZNF121, ZNF124, ZNF132, ZNF133, ZNF134, ZNF135, ZNF136, ZNF138, ZNF14, ZNF140, ZNF141, ZNF142, ZNF143, ZNF146, ZNF148, ZNF154, ZNF155, ZNF157, ZNF16, ZNF160, ZNF165, ZNF169, ZNF17, ZNF174, ZNF175, ZNF177, ZNF18, ZNF180, ZNF181, ZNF182, ZNF184, ZNF189, ZNF19, ZNF195, ZNF197, ZNF2, ZNF20, ZNF200, ZNF202, ZNF205, ZNF207, ZNF208, ZNF211, ZNF212, ZNF213, ZNF214, ZNF215, ZNF217, ZNF219, ZNF22, ZNF221, ZNF222, ZNF223, ZNF224, ZNF225, ZNF226, ZNF227, ZNF229, ZNF23, ZNF230, ZNF232, ZNF233, ZNF234, ZNF235, ZNF236, ZNF239, ZNF24, ZNF248, ZNF25, ZNF250, ZNF251, ZNF253, ZNF254, ZNF256, ZNF257, ZNF26, ZNF260, ZNF263, ZNF264, ZNF266, ZNF267, ZNF268, ZNF273, ZNF274, ZNF275, ZNF276, ZNF277, ZNF28, ZNF280A, ZNF280B, ZNF280C, ZNF280D, ZNF281, ZNF282, ZNF283, ZNF284, ZNF285, ZNF286A, ZNF287, ZNF292, ZNF296, ZNF3, ZNF30, ZNF300, ZNF302, ZNF304, ZNF311, ZNF316, ZNF317, ZNF318, ZNF319, ZNF32, ZNF320, ZNF322, ZNF324, ZNF324B, ZNF326, ZNF329, ZNF331, ZNF333, ZNF334, ZNF335, ZNF337, ZNF33A, ZNF33B, ZNF34, ZNF341, ZNF343, ZNF345, ZNF347, ZNF35, ZNF350, ZNF354A, ZNF354B, ZNF354C, ZNF358, ZNF362, ZNF366, ZNF367, ZNF37A, ZNF382, ZNF383, ZNF384, ZNF385A, ZNF385B, ZNF391, ZNF394, ZNF395, ZNF396, ZNF397, ZNF398, ZNF404, ZNF407, ZNF408, ZNF41, ZNF410, ZNF414, ZNF415, ZNF416, ZNF417, ZNF418, ZNF419, ZNF420, ZNF423, ZNF425, ZNF426, ZNF429, ZNF43, ZNF430, ZNF431, ZNF432, ZNF433, ZNF436, ZNF438, ZNF439, ZNF44, ZNF440, ZNF441, ZNF442, ZNF443, ZNF444, ZNF445, ZNF446, ZNF449, ZNF45, ZNF454, ZNF460, ZNF461, ZNF462, ZNF467, ZNF468, ZNF469, ZNF470, ZNF471, ZNF473, ZNF48, ZNF480, ZNF483, ZNF484, ZNF485, ZNF486, ZNF487, ZNF488, ZNF490, ZNF491, ZNF492, ZNF493, ZNF496, ZNF497, ZNF500, ZNF501, ZNF502, ZNF503, ZNF506, ZNF507, ZNF510, ZNF511, ZNF512, ZNF512B, ZNF513, ZNF514, ZNF516, ZNF517, ZNF518A, ZNF518B, ZNF519, ZNF521, ZNF524, ZNF525, ZNF526, ZNF527, ZNF528, ZNF529, ZNF530, ZNF532, ZNF534, ZNF536, ZNF540, ZNF541, ZNF543, ZNF544, ZNF546, ZNF547, ZNF548, ZNF549, ZNF550, ZNF551, ZNF552, ZNF554, ZNF555, ZNF556, ZNF557, ZNF558, ZNF559, ZNF560, ZNF561, ZNF562, ZNF563, ZNF564, ZNF565, ZNF566, ZNF567, ZNF568, ZNF569, ZNF57, ZNF570, ZNF571, ZNF572, ZNF573, ZNF574, ZNF575, ZNF576, ZNF577, ZNF578, ZNF579, ZNF580, ZNF581, ZNF582, ZNF583, ZNF584, ZNF585A, ZNF585B, ZNF586, ZNF587, ZNF587B, ZNF589, ZNF592, ZNF594, ZNF595, ZNF596, ZNF597, ZNF599, ZNF600, ZNF605, ZNF606, ZNF607, ZNF608, ZNF609, ZNF610, ZNF611, ZNF613, ZNF614, ZNF615, ZNF616, ZNF618, ZNF619, ZNF620, ZNF621, ZNF622, ZNF623, ZNF624, ZNF625, ZNF626, ZNF627, ZNF628, ZNF629, ZNF630, ZNF639, ZNF641, ZNF644, ZNF646, ZNF648, ZNF649, ZNF652, ZNF653, ZNF654, ZNF655, ZNF658, ZNF66, ZNF660, ZNF662, ZNF664, ZNF665, ZNF667, ZNF668, ZNF669, ZNF670, ZNF671, ZNF672, ZNF674, ZNF675, ZNF676, ZNF677, ZNF678, ZNF679, ZNF680, ZNF681, ZNF682, ZNF683, ZNF684, ZNF687, ZNF688, ZNF689, ZNF69, ZNF691, ZNF692, ZNF695, ZNF696, ZNF697, ZNF699, ZNF7, ZNF70, ZNF700, ZNF701, ZNF704, ZNF706, ZNF707, ZNF708, ZNF709, ZNF71, ZNF710, ZNF711, ZNF713, ZNF714, ZNF716, ZNF717, ZNF718, ZNF721, ZNF723, ZNF724, ZNF726, ZNF727, ZNF728, ZNF730, ZNF732, ZNF736, ZNF737, ZNF74, ZNF740, ZNF746, ZNF747, ZNF749, ZNF750, ZNF75A, ZNF75D, ZNF76, ZNF761, ZNF763, ZNF764, ZNF765, ZNF766, ZNF768, ZNF77, ZNF770, ZNF771, ZNF772, ZNF773, ZNF774, ZNF775, ZNF776, ZNF777, ZNF778, ZNF780A, ZNF780B, ZNF782, ZNF783, ZNF784, ZNF785, ZNF786, ZNF787, ZNF789, ZNF79, ZNF790, ZNF791, ZNF792, ZNF793, ZNF799, ZNF8, ZNF80, ZNF800, ZNF805, ZNF808, ZNF81, ZNF813, ZNF814, ZNF816, ZNF821, ZNF823, ZNF827, ZNF829, ZNF83, ZNF831, ZNF835, ZNF836, ZNF837, ZNF84, ZNF841, ZNF844, ZNF845, ZNF846, ZNF85, ZNF850, ZNF852, ZNF853, ZNF860, ZNF865, ZNF875, ZNF878, ZNF879, ZNF880, ZNF883, ZNF888, ZNF891, ZNF90, ZNF91, ZNF92, ZNF93, ZNF98, ZNF99, ZNFX1, ZSCAN1, ZSCAN12, ZSCAN16, ZSCAN18, ZSCAN2, ZSCAN20, ZSCAN21, ZSCAN22, ZSCAN23, ZSCAN25, ZSCAN26, ZSCAN29, ZSCAN30, ZSCAN31, ZSCAN32, ZSCAN5A, ZSCAN5B, ZSCAN5C, ZSCAN9, ZXDA, ZXDB, ZXDC

Column: 401_2024_2831_MOESM4_ESM.xlsx-5_-_Raw_Scores_In_House-GTR
Genes (1777): AATF, ABL1, ADNP, ADNP2, AEBP2, AFF1, AFF2, AFF3, AFF4, AHCTF1, AHR, AHRR, AIP, AIRE, AKNA, ALX4, ANKRD30A, APBB1, APC, APEX1, AR, ARGFX, ARID1A, ARID1B, ARID2, ARID3A, ARID3B, ARID4A, ARID4B, ARID5A, ARID5B, ARL6IP5, ARNT, ARNT2, ARX, ASCL1, ASCL5, ASH1L, ASXL1, ATF1, ATF2, ATF3, ATF4, ATF5, ATF6, ATF6B, ATF7, ATM, ATMIN, ATOH8, ATRX, BACH1, BACH2, BARD1, BARX2, BATF, BATF2, BATF3, BAZ2A, BAZ2B, BBX, BCL11A, BCL11B, BCL3, BCL6, BCL6B, BCLAF1, BDP1, BHLHE22, BHLHE40, BHLHE41, BIN1, BLZF1, BMAL1, BMAL2, BMI1, BMP6, BNC1, BNC2, BPTF, BRCA1, BRCA2, BRD7, BRIP1, BRPF1, BTAF1, BTF3, BTG2, BUB3, CAMTA1, CAMTA2, CAPN15, CARF, CARHSP1, CASZ1, CBFA2T3, CBFB, CBX6, CBX7, CBX8, CC2D1A, CCDC88A, CCND1, CDC5L, CDCA7L, CDIP1, CEBPA, CEBPB, CEBPD, CEBPG, CEBPZ, CENPA, CENPT, CHD1, CHD4, CHD7, CHD8, CIC, CIITA, CITED2, CIZ1, CLOCK, CNBP, CNOT3, CNOT7, CNOT8, COP1, COPS5, CPEB1, CRABP2, CREB1, CREB3, CREB3L1, CREB3L2, CREB3L3, CREB3L4, CREB5, CREBBP, CREBL2, CREBRF, CREBZF, CREG1, CREM, CRTC1, CRX, CRY1, CSDC2, CSDE1, CSF1, CSRNP1, CSRNP2, CSRNP3, CTBP1, CTCF, CTCFL, CTF1, CTNNB1, CTNNBIP1, CTR9, CUX1, CUX2, DAB2, DACH1, DACH2, DAXX, DBP, DBX2, DDB1, DDB2, DDIT3, DDX5, DDX54, DEAF1, DEDD, DEK, DENND4A, DLX1, DLX4, DLX5, DLX6, DMAP1, DMBX1, DMRT1, DMRT2, DMRTA1, DMRTA2, DMRTC1, DMRTC1B, DMRTC2, DMTF1, DNAJC1, DNAJC2, DNMT1, DNMT3A, DNMT3B, DNMT3L, DOT1L, DR1, DRAP1, DTX1, DUXA, DUXB, E2F1, E2F2, E2F3, E2F4, E2F5, E2F6, E2F7, E2F8, E4F1, EAF1, EAPP, EBF1, EBF2, EBF3, EBF4, ECD, EDN1, EED, EGF, EGR1, EGR2, EGR3, EGR4, EHF, EHMT1, EHMT2, EIF2AK2, ELF1, ELF2, ELF3, ELF4, ELF5, ELK1, ELK3, ELK4, ELL, ELP2, ELP3, EMX2, EN1, EN2, ENO1, EOMES, EP300, EPAS1, EPC1, EPO, EPOR, ERCC2, ERF, ERG, ESR1, ESR2, ESRRA, ESRRB, ESRRG, ETS1, ETS2, ETV1, ETV3, ETV4, ETV5, ETV6, ETV7, EVX2, EWSR1, EYA1, EYA2, EZH1, EZH2, FEZF2, FHL2, FIGLA, FIZ1, FLI1, FMR1, FOS, FOSB, FOSL1, FOSL2, FOXA3, FOXB1, FOXC1, FOXD1, FOXD2, FOXD3, FOXF1, FOXF2, FOXG1, FOXH1, FOXJ1, FOXJ2, FOXJ3, FOXK1, FOXK2, FOXM1, FOXN1, FOXN2, FOXN3, FOXO1, FOXO3, FOXO4, FOXO6, FOXP1, FOXP2, FOXP3, FOXP4, FUBP1, FUBP3, FUS, GABPA, GABPB1, GABPB2, GATA3, GATA4, GATA6, GATAD1, GATAD2A, GATAD2B, GBX1, GBX2, GCFC2, GCM1, GCM2, GFI1B, GLI1, GLI2, GLI3, GLI4, GLIS1, GLIS2, GLIS3, GLMP, GMEB1, GMEB2, GNRH1, GON4L, GPBP1, GPBP1L1, GRHL1, GRHL2, GRHL3, GRIN1, GSC, GSX1, GTF2A1, GTF2A2, GTF2B, GTF2F1, GTF2H1, GTF2I, GTF2IRD1, GTF2IRD2, GTF2IRD2B, GTF3A, GZF1, HAND2, HAVCR2, HAX1, HBP1, HCFC1, HCLS1, HDAC1, HDAC10, HDAC11, HDAC2, HDAC3, HDAC4, HDAC5, HDAC7, HDAC9, HDGF, HDX, HES1, HES2, HES4, HES5, HES6, HES7, HESX1, HEXIM1, HEY1, HEY2, HEYL, HGF, HIC1, HIC2, HIF1A, HIF3A, HINFP, HIPK2, HIRA, HIVEP1, HIVEP2, HIVEP3, HLF, HLTF, HLX, HMBOX1, HMG20A, HMG20B, HMGA1, HMGA2, HMGB1, HMGB2, HMGB3, HMGN1, HMGN3, HMGXB3, HMGXB4, HMX1, HNF1A, HNF1B, HNF4A, HNF4G, HNRNPD, HNRNPK, HNRNPR, HOMEZ, HOPX, HOXA1, HOXA10, HOXA13, HOXA2, HOXA3, HOXA4, HOXA5, HOXA6, HOXA7, HOXA9, HOXB2, HOXB3, HOXB4, HOXB7, HOXC10, HOXC11, HOXC4, HOXC6, HOXC8, HOXC9, HOXD10, HOXD11, HOXD3, HOXD4, HOXD8, HOXD9, HR, HSF1, HSF2, HSF4, HSF5, HSPB1, HTATIP2, ID1, ID2, ID3, ID4, IFI16, IFIH1, IKBKB, IKZF1, IKZF2, IKZF3, IKZF4, IKZF5, ILF2, ILF3, ILK, ING1, ING2, ING4, INSM1, IRF1, IRF2, IRF3, IRF5, IRF7, IRF8, IRF9, IRX1, IRX3, IRX5, IRX6, ISL2, JARID2, JAZF1, JDP2, JMJD1C, JUN, JUNB, JUND, KAT2B, KAT5, KAT6A, KCNIP3, KDM2A, KDM4B, KDM4C, KDM6B, KEAP1, KHDRBS1, KHSRP, KIAA1549, KLF10, KLF11, KLF12, KLF13, KLF15, KLF16, KLF17, KLF2, KLF3, KLF4, KLF5, KLF6, KLF7, KLF8, KLF9, KMT2C, KPNA2, KRABD5, L3MBTL1, L3MBTL3, L3MBTL4, LCOR, LCORL, LDB1, LDB2, LEF1, LHX1, LHX2, LHX4, LHX6, LHX9, LIMD1, LIN28A, LIN28B, LITAF, LMO2, LMO3, LMO4, LMO7, LMX1A, LMX1B, LRRFIP1, LRRFIP2, LTF, LYAR, LYL1, MAEL, MAF, MAF1, MAFB, MAFF, MAFG, MAFK, MAL, MAML1, MAP3K7, MAPK1, MAPK14, MAX, MAZ, MBD1, MBD2, MBD3, MBD4, MBTPS2, MCM2, MCM3, MCM5, MCM6, MDM2, MDM4, MECOM, MECP2, MED1, MED15, MED23, MED6, MED8, MEF2A, MEF2C, MEF2D, MEIOSIN, MEIS1, MEIS2, MEIS3, MEN1, MEOX1, MEOX2, MESP1, MESP2, MGA, MIDEAS, MIER1, MIER2, MIER3, MIS18BP1, MITF, MKRN2, MKX, MLLT10, MLLT3, MLX, MLXIP, MLXIPL, MMP9, MNT, MNX1, MRTFA, MSX1, MSX2, MTA1, MTA2, MTA3, MTF1, MTF2, MXD1, MXD3, MXD4, MXI1, MYB, MYBBP1A, MYBL1, MYBL2, MYC, MYCL, MYCN, MYEF2, MYNN, MYOCD, MYRF, MYRFL, MYSM1, MYT1, MYT1L, MZF1, NAB1, NAB2, NANOG, NANOGNB, NCOA1, NCOA2, NCOA3, NCOA4, NCOA5, NCOA6, NCOR1, NCOR2, NDN, NELFB, NELFCD, NEUROD1, NEUROD2, NF1, NFAT5, NFATC1, NFATC2, NFATC2IP, NFATC3, NFATC4, NFE2L1, NFE2L2, NFE2L3, NFIA, NFIB, NFIC, NFIL3, NFIX, NFKB1, NFKB2, NFKBIA, NFKBIB, NFKBIZ, NFRKB, NFX1, NFXL1, NFYA, NFYB, NFYC, NHLH1, NHLH2, NKRF, NME2, NOBOX, NONO, NOTCH1, NOTCH2, NOTCH3, NOTCH4, NPAS1, NPAS2, NPAS3, NPAS4, NPM1, NR0B1, NR1D1, NR1D2, NR1H2, NR1H3, NR1H4, NR1I2, NR1I3, NR2C1, NR2C2, NR2E1, NR2E3, NR2F1, NR2F2, NR2F6, NR3C1, NR3C2, NR4A1, NR4A2, NR4A3, NR5A1, NR5A2, NR6A1, NRF1, NRIP1, NRL, NSD2, NSD3, NUPR1, OLIG1, OLIG2, ONECUT1, ONECUT2, ONECUT3, OTP, OTX1, OVOL2, PA2G4, PARP1, PARP12, PATZ1, PAWR, PAX2, PAX3, PAX5, PAX6, PAX7, PAX8, PAX9, PAXBP1, PBRM1, PBX1, PBX2, PBX3, PBX4, PCBD1, PCBP2, PCGF2, PDCD11, PEG3, PELP1, PER1, PER2, PGR, PHB1, PHB2, PHF10, PHF12, PHF2, PHF8, PHTF1, PIAS1, PIAS2, PIAS3, PIAS4, PIR, PITX1, PITX2, PKNOX1, PKNOX2, PLAG1, PLAGL1, PLAGL2, PLEK, PLSCR1, PML, PMS1, PNN, POLR1A, POLR1H, POU2AF1, POU2F1, POU2F2, POU2F3, POU3F1, POU3F2, POU3F3, POU3F4, POU4F1, POU5F1, POU5F1B, POU5F2, POU6F1, POU6F2, PPARA, PPARD, PPARG, PPARGC1A, PPARGC1B, PRDM1, PRDM10, PRDM11, PRDM12, PRDM14, PRDM15, PRDM16, PRDM2, PRDM4, PRDM5, PRDM6, PRDM8, PRDM9, PREB, PROX1, PROX2, PRRX1, PRRX2, PTHLH, PTMA, PTTG1, PURA, PURB, PURG, PWP1, PYGO2, RAD51, RAF1, RAG1, RALA, RARA, RARB, RARG, RB1, RB1CC1, RBAK, RBBP7, RBCK1, RBL1, RBL2, RBMX, RBPJ, RBPJL, RCOR1, RCOR2, RCOR3, REL, RELA, RELB, REPIN1, RERE, REST, RFX1, RFX2, RFX3, RFX4, RFX5, RFX6, RFX7, RFX8, RFXANK, RFXAP, RHOXF1, RIGI, RIT1, RLF, RNF14, RNF2, RORA, RORB, RORC, RPS6KA5, RREB1, RUNX1, RUNX1T1, RUNX2, RUNX3, RUVBL1, RUVBL2, RXRA, RXRB, RXRG, SALL1, SALL2, SALL3, SALL4, SAMD11, SATB1, SATB2, SCAND1, SCD5, SCRT1, SCRT2, SCX, SEC14L2, SERTAD1, SETBP1, SETDB1, SETDB2, SF1, SFPQ, SHH, SHOX2, SIM1, SIM2, SIN3A, SIN3B, SIRT1, SIRT2, SIRT3, SIRT5, SIX1, SIX4, SIX5, SIX6, SKI, SKIL, SLA2, SLC2A4RG, SMAD1, SMAD2, SMAD3, SMAD4, SMAD5, SMAD6, SMAD7, SMAD9, SMARCA1, SMARCA2, SMARCA4, SMARCA5, SMARCAL1, SMARCB1, SMARCC1, SMARCC2, SMARCD1, SMARCE1, SMG6, SMURF1, SMURF2, SMYD1, SNAI1, SNAI2, SNAI3, SNAPC4, SND1, SNIP1, SNW1, SOHLH1, SOHLH2, SON, SOX1, SOX10, SOX11, SOX12, SOX13, SOX15, SOX18, SOX2, SOX21, SOX30, SOX4, SOX5, SOX6, SOX7, SOX8, SOX9, SP1, SP100, SP110, SP140, SP140L, SP2, SP3, SP4, SP5, SPDEF, SPEN, SPI1, SPIB, SPIC, SRCAP, SREBF1, SREBF2, SRF, SRRT, SRSF1, SSB, SSRP1, ST18, STAT1, STAT2, STAT3, STAT4, STAT5A, STAT5B, STAT6, SUB1, SUFU, SUGP1, SUPT3H, SUZ12, SYT1, TADA2A, TADA2B, TAF1, TAF12, TAF4, TAF4B, TAF5, TAF9, TAL2, TARDBP, TAX1BP1, TAX1BP3, TBC1D22A, TBL1X, TBP, TBPL1, TBR1, TBX1, TBX15, TBX18, TBX19, TBX2, TBX20, TBX21, TBX3, TBX4, TBX5, TBX6, TCF12, TCF15, TCF19, TCF20, TCF23, TCF24, TCF25, TCF3, TCF4, TCF7, TCF7L1, TCF7L2, TCFL5, TEAD1, TEAD2, TEAD3, TEAD4, TEF, TERB1, TERF1, TERF2, TET2, TFAM, TFAP2A, TFAP2B, TFAP2C, TFAP2D, TFAP2E, TFAP4, TFB1M, TFCP2, TFCP2L1, TFDP1, TFDP2, TFE3, TFEB, TFEC, TFPT, TGFB1, TGFB1I1, TGIF1, TGIF2, THAP1, THAP10, THAP11, THAP12, THAP2, THAP3, THAP4, THAP5, THAP6, THAP7, THAP8, THAP9, THRA, THRAP3, THRB, THYN1, TIAL1, TLE2, TLE3, TLE5, TLR4, TMF1, TNFAIP3, TOB1, TOP2B, TOX, TOX2, TOX3, TOX4, TP53, TP53BP1, TP63, TP73, TPRX1, TRAF6, TRERF1, TRIB3, TRIM13, TRIM16, TRIM22, TRIM24, TRIM25, TRIM28, TRIM32, TRIP6, TRPS1, TRRAP, TSC22D1, TSC22D2, TSC22D3, TSC22D4, TSG101, TSHZ1, TSHZ2, TSHZ3, TTF1, TTF2, TUB, TULP1, TULP2, TULP3, TULP4, TWIST1, TWIST2, UBE2K, UBP1, UBTF, UHRF1, UPF1, UPF2, URI1, USF1, USF2, USF3, VAX1, VAX2, VDR, VEZF1, VHL, VSX1, VSX2, WDHD1, WDR5, WIZ, WNT5A, WT1, WWP1, WWTR1, XBP1, XPA, XPC, XRCC5, XRCC6, YBX1, YBX2, YBX3, YEATS4, YY1, YY2, ZBED3, ZBED4, ZBED5, ZBED6, ZBTB1, ZBTB10, ZBTB11, ZBTB12, ZBTB14, ZBTB16, ZBTB17, ZBTB18, ZBTB2, ZBTB20, ZBTB21, ZBTB22, ZBTB24, ZBTB25, ZBTB26, ZBTB3, ZBTB32, ZBTB33, ZBTB34, ZBTB35, ZBTB37, ZBTB38, ZBTB39, ZBTB4, ZBTB40, ZBTB41, ZBTB42, ZBTB43, ZBTB44, ZBTB45, ZBTB46, ZBTB47, ZBTB48, ZBTB49, ZBTB5, ZBTB6, ZBTB7A, ZBTB7B, ZBTB7C, ZBTB8A, ZBTB8B, ZEB1, ZEB2, ZFAT, ZFHX2, ZFHX3, ZFHX4, ZFP1, ZFP14, ZFP2, ZFP28, ZFP3, ZFP30, ZFP36, ZFP36L1, ZFP36L2, ZFP37, ZFP41, ZFP62, ZFP64, ZFP69, ZFP69B, ZFP82, ZFP90, ZFP91, ZFPM1, ZFPM2, ZFX, ZFY, ZGLP1, ZGPAT, ZHX1, ZHX2, ZHX3, ZIC1, ZIC2, ZIC4, ZIC5, ZIK1, ZIM2, ZIM3, ZKSCAN1, ZKSCAN2, ZKSCAN3, ZKSCAN4, ZKSCAN5, ZKSCAN7, ZKSCAN8, ZMAT1, ZMAT3, ZMIZ1, ZMIZ2, ZMYND11, ZNF10, ZNF100, ZNF101, ZNF107, ZNF112, ZNF114, ZNF117, ZNF12, ZNF121, ZNF124, ZNF132, ZNF133, ZNF134, ZNF135, ZNF136, ZNF138, ZNF14, ZNF140, ZNF141, ZNF142, ZNF143, ZNF146, ZNF148, ZNF154, ZNF155, ZNF157, ZNF16, ZNF160, ZNF165, ZNF169, ZNF17, ZNF174, ZNF175, ZNF18, ZNF180, ZNF181, ZNF182, ZNF184, ZNF189, ZNF19, ZNF195, ZNF197, ZNF2, ZNF20, ZNF200, ZNF202, ZNF205, ZNF207, ZNF208, ZNF211, ZNF212, ZNF213, ZNF214, ZNF215, ZNF217, ZNF219, ZNF22, ZNF221, ZNF222, ZNF223, ZNF224, ZNF225, ZNF226, ZNF227, ZNF229, ZNF23, ZNF230, ZNF232, ZNF233, ZNF234, ZNF235, ZNF236, ZNF239, ZNF24, ZNF248, ZNF25, ZNF250, ZNF251, ZNF253, ZNF254, ZNF256, ZNF257, ZNF26, ZNF260, ZNF263, ZNF264, ZNF266, ZNF267, ZNF268, ZNF273, ZNF274, ZNF275, ZNF276, ZNF277, ZNF28, ZNF280B, ZNF280C, ZNF280D, ZNF281, ZNF282, ZNF283, ZNF284, ZNF285, ZNF286A, ZNF287, ZNF292, ZNF296, ZNF3, ZNF30, ZNF300, ZNF302, ZNF304, ZNF311, ZNF316, ZNF317, ZNF318, ZNF319, ZNF32, ZNF320, ZNF322, ZNF324, ZNF324B, ZNF326, ZNF329, ZNF331, ZNF333, ZNF334, ZNF335, ZNF337, ZNF33A, ZNF33B, ZNF34, ZNF341, ZNF343, ZNF345, ZNF347, ZNF35, ZNF350, ZNF354A, ZNF354B, ZNF354C, ZNF358, ZNF362, ZNF366, ZNF367, ZNF37A, ZNF382, ZNF383, ZNF384, ZNF385A, ZNF385B, ZNF391, ZNF394, ZNF395, ZNF396, ZNF397, ZNF398, ZNF404, ZNF407, ZNF408, ZNF41, ZNF410, ZNF414, ZNF415, ZNF416, ZNF417, ZNF418, ZNF419, ZNF420, ZNF423, ZNF425, ZNF426, ZNF429, ZNF43, ZNF430, ZNF431, ZNF432, ZNF433, ZNF436, ZNF438, ZNF439, ZNF44, ZNF440, ZNF441, ZNF442, ZNF443, ZNF444, ZNF445, ZNF446, ZNF449, ZNF45, ZNF454, ZNF460, ZNF461, ZNF462, ZNF467, ZNF468, ZNF469, ZNF470, ZNF471, ZNF473, ZNF479, ZNF48, ZNF480, ZNF483, ZNF484, ZNF485, ZNF486, ZNF487, ZNF488, ZNF490, ZNF491, ZNF492, ZNF493, ZNF496, ZNF497, ZNF500, ZNF501, ZNF502, ZNF503, ZNF506, ZNF507, ZNF510, ZNF511, ZNF512, ZNF512B, ZNF513, ZNF514, ZNF516, ZNF517, ZNF518A, ZNF518B, ZNF519, ZNF521, ZNF524, ZNF525, ZNF526, ZNF527, ZNF528, ZNF529, ZNF530, ZNF532, ZNF534, ZNF536, ZNF540, ZNF541, ZNF543, ZNF544, ZNF546, ZNF547, ZNF548, ZNF549, ZNF550, ZNF551, ZNF552, ZNF554, ZNF555, ZNF556, ZNF557, ZNF558, ZNF559, ZNF560, ZNF561, ZNF562, ZNF563, ZNF564, ZNF565, ZNF566, ZNF567, ZNF568, ZNF569, ZNF57, ZNF570, ZNF571, ZNF572, ZNF573, ZNF574, ZNF575, ZNF576, ZNF577, ZNF578, ZNF579, ZNF580, ZNF581, ZNF582, ZNF583, ZNF584, ZNF585A, ZNF585B, ZNF586, ZNF587, ZNF587B, ZNF589, ZNF592, ZNF594, ZNF595, ZNF596, ZNF597, ZNF599, ZNF600, ZNF605, ZNF606, ZNF607, ZNF608, ZNF609, ZNF610, ZNF611, ZNF613, ZNF614, ZNF615, ZNF616, ZNF618, ZNF619, ZNF620, ZNF621, ZNF622, ZNF623, ZNF624, ZNF625, ZNF626, ZNF627, ZNF628, ZNF629, ZNF630, ZNF639, ZNF641, ZNF644, ZNF646, ZNF648, ZNF649, ZNF652, ZNF653, ZNF654, ZNF655, ZNF658, ZNF66, ZNF660, ZNF662, ZNF664, ZNF665, ZNF667, ZNF668, ZNF669, ZNF670, ZNF671, ZNF672, ZNF674, ZNF675, ZNF676, ZNF677, ZNF678, ZNF679, ZNF680, ZNF681, ZNF682, ZNF683, ZNF684, ZNF687, ZNF688, ZNF689, ZNF69, ZNF691, ZNF692, ZNF695, ZNF696, ZNF697, ZNF699, ZNF7, ZNF70, ZNF700, ZNF701, ZNF704, ZNF705A, ZNF706, ZNF707, ZNF708, ZNF709, ZNF71, ZNF710, ZNF711, ZNF713, ZNF714, ZNF716, ZNF717, ZNF718, ZNF721, ZNF726, ZNF727, ZNF728, ZNF729, ZNF730, ZNF732, ZNF735, ZNF736, ZNF737, ZNF74, ZNF740, ZNF746, ZNF747, ZNF749, ZNF750, ZNF75A, ZNF75D, ZNF76, ZNF761, ZNF763, ZNF764, ZNF765, ZNF766, ZNF768, ZNF77, ZNF770, ZNF771, ZNF772, ZNF773, ZNF774, ZNF775, ZNF776, ZNF777, ZNF778, ZNF780A, ZNF780B, ZNF782, ZNF783, ZNF784, ZNF785, ZNF786, ZNF787, ZNF789, ZNF79, ZNF790, ZNF791, ZNF792, ZNF793, ZNF799, ZNF8, ZNF80, ZNF800, ZNF805, ZNF808, ZNF81, ZNF813, ZNF814, ZNF816, ZNF821, ZNF823, ZNF827, ZNF829, ZNF83, ZNF831, ZNF835, ZNF836, ZNF837, ZNF84, ZNF841, ZNF844, ZNF845, ZNF846, ZNF85, ZNF850, ZNF852, ZNF853, ZNF860, ZNF865, ZNF875, ZNF878, ZNF879, ZNF880, ZNF883, ZNF888, ZNF891, ZNF90, ZNF91, ZNF92, ZNF93, ZNF98, ZNF99, ZNFX1, ZSCAN1, ZSCAN10, ZSCAN12, ZSCAN16, ZSCAN18, ZSCAN2, ZSCAN20, ZSCAN21, ZSCAN22, ZSCAN23, ZSCAN25, ZSCAN26, ZSCAN29, ZSCAN30, ZSCAN31, ZSCAN32, ZSCAN5A, ZSCAN5B, ZSCAN9, ZXDA, ZXDB, ZXDC, ZZZ3
